Paper: PMC10161139
Gene lists read by software from the paper's tables and supplementary files (Rummagene). Names were converted to human gene symbols, whatever the organism studied; row order is not kept.

Column: bvad049.nxml--Gene_expression
Caption: Primer sequences corresponding to the specific target genes used in qRT-PCR are listed in **Table 1**  Primer sequences for real-time PCR to detect gene expression and DNA methylationGeneβ-actinGAPDHHAND2-AS1HAND2IGFBP1PGRPRLESR1CYP19A1MMP9PCNANR5A1IL 15DNA MethylationBidirectional promoter
Genes (10): HAND2 ESR1 GAPDH NR5A1 PRL MMP9 CYP19A1 PCNA IGFBP1 PGR
